Gene lists read by software from the paper's tables and supplementary files (Rummagene). Names were converted to human gene symbols, whatever the organism studied; row order is not kept.

Genes (5): BGLAP, CALR, MTR, PTN, ZNF143
Column: 12903_2023_Article_3434.nxml--Groups
Caption: (parts per billion per liter, ppb/L) in the immersion solutions are shown in Table **3**  Mean quantitative Nickel ion release values (and standard deviations) to the simulated body fluidic environment in the static immersion experimentsSBFSSMSROHCMOCPTN

Paper: PMC10542686
